Paper: PMC9013654 (part 3 of 10)
Source: Rummagene, which extracts columns of genes from supplementary tables. Genes are given as human symbols even where the study used another organism, and not in the table's order.

Column: mmc5.xlsx-10-gene
Caption: Supplementary data 5Datasets of 47 major cell types identified
Genes (470): AAK1, ACAP1, ADA2, ADAM10, ADGRG1, AGTPBP1, AGTRAP, AHNAK, AIF1, ALDH2, ALDOA, ALOX5, ANXA1, ANXA2, AP1S2, APLP2, APOBEC3A, APOBEC3G, ARL4C, ARL8B, ARRB2, ASAH1, ATP2B1, ATP6V0B, ATP6V0C, ATP6V0D1, ATP6V1B2, ATP6V1F, BACH1, BAZ2B, BCLAF1, BEST1, BHLHE40, BID, BIN1, BIN2, BLVRB, BTG1, BTN3A2, BUB3, C12orf57, C12orf75, C1orf162, C5AR1, CALM1, CALM2, CANX, CASP1, CAST, CAT, CCL3, CCL3L1, CCL5, CCND3, CCNL1, CCR7, CD14, CD2, CD247, CD300E, CD302, CD36, CD3D, CD3E, CD3G, CD4, CD44, CD46, CD52, CD55, CD6, CD68, CD69, CD7, CD74, CD83, CD8A, CD8B, CD96, CDC25B, CDC50A, CDKN1A, CEBPD, CFD, CFP, CHD1, CHP1, CHST12, CIMAP1B, CIRBP, CLEC12A, CLEC2D, CLEC7A, CLIC3, CMC1, CNPY3, COTL1, CPVL, CRTAP, CSF3R, CST3, CST7, CSTA, CSTB, CTSB, CTSS, CTSW, CTSZ, CXCL8, CXCR4, CYBB, CYFIP2, DDIT4, DDX21, DDX3X, DENND3, DPYD, DSTN, DUSP1, DUSP2, DUSP6, EEF1B2, EEF1G, EIF4A1, EIF4A2, EIF4EBP1, EVL, FBXL5, FCER1G, FCGR2A, FCGR3A, FCGRT, FCMR, FCN1, FCRL6, FGFBP2, FGL2, FKBP1A, FLT3LG, FOS, FOSB, FPR1, FTH1, FTL, G0S2, GABARAP, GABARAPL1, GAPDH, GDI2, GIMAP7, GLIPR1, GLRX, GLUL, GNLY, GPCPD1, GRAP2, GRB2, GRINA, GRN, GSTO1, GSTP1, GYPC, GZMA, GZMB, GZMH, GZMK, GZMM, H2AC6, H4C3, HACD4, HBB, HEXB, HIF1A, HLA-A, HLA-C, HLA-DMA, HLA-DPA1, HLA-DQB1, HLA-DRA, HLA-DRB1, HLA-DRB5, HLA-E, HOOK2, HOPX, HSD17B11, HSPA1A, HSPA1B, HSPB1, IER3, IFI30, IFITM1, IFITM2, IFITM3, IFNGR1, IGSF6, IL17RA, IL1B, IL2RB, IL2RG, IL32, IL7R, IQGAP1, ISG20, ITGAX, ITGB2, ITGB7, ITM2A, IVNS1ABP, JMJD1C, KDM6B, KLRB1, KLRD1, KLRF1, KLRG1, LAIR2, LAP3, LAPTM5, LAT, LAT2, LBH, LCK, LCP1, LCP2, LDHB, LEPROTL1, LGALS1, LGALS2, LGALS3, LGALS9, LILRB2, LIME1, LITAF, LST1, LTA4H, LTB, LY86, LYST, LYZ, MACROH2A1, MAFB, MAN2B1, MARCHF1, MATK, MBP, MCL1, MEF2A, MGAT4A, MIF, MNDA, MPEG1, MS4A6A, MT-CO1, MT-ND2, MT-ND5, MT-ND6, MYL12A, MYOM2, NAIP, NAMPT, NCF1, NCF2, NCF4, NCOR2, NCR3, NDUFB5, NFATC2, NFKBIA, NFKBIZ, NKG7, NLRP3, NOP53, NOSIP, NOTCH2, NPC2, NPM1, NR4A1, NUCB2, NUMB, NUP214, OCIAD2, OPTN, OSM, P2RY8, PARP14, PAXX, PBXIP1, PCSK7, PDE4B, PEBP1, PECAM1, PELI1, PGK1, PIK3IP1, PILRA, PIM3, PKM, PLAAT4, PLAUR, PLBD1, PLEK, PLK3, PLP2, PLSCR1, PLXDC2, PNPLA8, PPBP, PPDPF, PPP1R15A, PPP2R5C, PPP3CC, PRAM1, PRDX2, PRDX3, PRF1, PRKCH, PRMT2, PRMT2IP, PRSS23, PSAP, PTPRCAP, PTPRE, PYCARD, RAB11FIP1, RAB31, RAC2, RASGRP2, RASSF1, RETN, RGS10, RGS2, RHOB, RHOH, RILPL2, RNF130, RPL10, RPL10A, RPL13, RPL13A, RPL14, RPL18, RPL21, RPL23A, RPL24, RPL27, RPL27A, RPL3, RPL30, RPL32, RPL34, RPL35, RPL36, RPL37, RPL37A, RPL38, RPL41, RPL9, RPLP2, RPS12, RPS14, RPS15A, RPS16, RPS18, RPS19, RPS2, RPS20, RPS21, RPS23, RPS25, RPS27, RPS27A, RPS28, RPS29, RPS3, RPS4X, RPS5, RPS6, RPSA, RTN3, RUNX3, S100A10, S100A11, S100A12, S100A6, S100A8, S100A9, S1PR5, SAMD3, SAMHD1, SAMSN1, SAT1, SCPEP1, SDCBP, SEPTIN1, SEPTIN6, SERPINA1, SERPINB1, SERTAD2, SGK1, SH2D2A, SH3BP2, SKAP1, SLA2, SLC11A1, SLC38A1, SLC7A7, SNRPN, SNX10, SOCS3, SOD1, SOD2, SPI1, SPOCK2, SPON2, SRGN, STAT1, STAT4, STK17B, STMN1, STOM, STX11, SUN2, SYK, SYNE1, SYNE2, TBC1D10C, TCF7, TGFBI, TGFBR3, THEMIS2, TIMP1, TKT, TLE5, TM9SF2, TMC8, TMEM154, TMEM176A, TMEM176B, TNFAIP2, TOM1, TOMM7, TSC22D3, TSEN54, TSPO, TSTD1, TTC38, TUBA4A, TXK, TXNIP, TYMP, TYROBP, UBB, UBE2D1, USP15, USP3, VAMP2, VAMP3, VASP, VCAN, VIM, VMP1, VPS13C, VSIR, WARS1, ZAP70, ZFAND5, ZFP36, ZFP36L1, ZFP36L2, ZNF106, ZNF385A

Column: mmc5.xlsx-11-gene
Caption: Supplementary data 5Datasets of 47 major cell types identified
Genes (381): ACAP1, ACTB, ACTG1, ACTN1, ADGRG1, AGTRAP, AIF1, ALDH2, ALOX5, ANXA2, ANXA5, AP1S2, AP2S1, APLP2, APP, ARL4C, ARPC1B, ARPC3, ARPC5, ASAH1, ATG2A, ATP6V0B, ATP6V0D1, BACH1, BCL11B, BCL2A1, BID, BLVRB, BNIP3L, BTG1, C12orf57, C19orf38, C1orf162, C5AR1, CALHM6, CAMK4, CAP1, CAPG, CAPZA2, CARD16, CASP1, CBLB, CCL3, CCL5, CD14, CD2, CD27, CD28, CD300A, CD302, CD36, CD37, CD3D, CD3E, CD3G, CD4, CD5, CD6, CD63, CD68, CD69, CD74, CD79B, CD83, CD84, CD8A, CD8B, CD96, CDC25B, CDC42EP3, CDC42SE2, CDKN1A, CDKN2D, CEBPD, CFD, CFP, CIMAP1B, CLDND1, CLEC12A, CLEC2D, CLEC7A, CLIC1, CLIC3, CMC1, CMTM6, CNN2, CNOT6L, CPPED1, CPVL, CREG1, CREM, CRTAP, CSF3R, CST3, CSTA, CTSA, CTSB, CTSD, CTSH, CTSS, CTSZ, CX3CR1, CXCR3, CXCR4, CYBB, DNAJB1, DUSP2, DUSP6, DYNLL1, EFHD2, EML4, EVI2B, EZR, FCER1G, FCGR3A, FCGRT, FCN1, FERMT3, FGFBP2, FGL2, FGR, FKBP1A, FPR1, FTH1, FTL, FXYD2, FYN, GABARAP, GAPDH, GBP5, GCA, GDI2, GLIPR1, GLRX, GLUL, GNAI2, GNG5, GNLY, GRINA, GRN, GSTO1, GSTP1, GZMA, GZMB, GZMK, GZMM, H2AC6, H3-3A, HCK, HLA-DMA, HLA-DMB, HLA-DPA1, HLA-DQA1, HLA-DQB1, HLA-DRA, HLA-DRB1, HLA-DRB5, HNRNPLL, HSBP1, HSH2D, HSP90AA1, HSPA1B, HSPE1, HSPH1, HVCN1, ID2, IER3, IFI30, IFITM2, IFITM3, IFNGR2, IGFBP7, IGSF6, IL32, IL7R, ILK, IRF8, ISG20, ITGA4, ITGAM, ITGAX, ITGB2, ITM2A, JAML, JUN, JUNB, KLRB1, KLRF1, KLRG1, LAMTOR1, LAPTM5, LAT2, LCK, LEPROTL1, LGALS1, LGALS2, LGALS3, LGALS9, LILRA5, LILRB1, LILRB2, LIME1, LIMS1, LST1, LTA4H, LY86, LYAR, LYN, LYZ, MACROH2A1, MAFB, MAL, MARCHF1, MCUB, MEF2C, MFSD1, MGAT4A, MNDA, MPEG1, MPP1, MS4A6A, MS4A7, MTFP1, MTPN, MTSS1, MXD1, MYOM2, NAMPT, NCF1, NCF2, NCOA4, NCOR2, NELL2, NFKBIA, NFKBIZ, NINJ1, NOP10, NPC2, NR4A1, NR4A2, NRGN, NRROS, NUCB2, OAZ1, OSTF1, P2RY8, PARP8, PBXIP1, PCBP1, PDCD4, PECAM1, PGD, PGLS, PGRMC1, PIK3R1, PILRA, PKM, PLAC8, PLAUR, PLBD1, PLEK, POU2F2, PPBP, PPIF, PPP2R5C, PPT1, PRDX3, PRELID1, PRF1, PRKCH, PRSS23, PSAP, PTGER4, PTPN18, PTPN6, PTPRCAP, PTPRE, PYCARD, RAB11A, RAB31, RAC1, RAP1B, RASSF4, RGS1, RGS10, RGS2, RHOA, RHOB, RHOC, RHOH, RIN3, RNASET2, RNF125, RNF130, RNF19A, RPS15A, RPS27, RPS29, RPS3, RTN3, S100A11, S100A12, S100A4, S100A6, S100A8, S100A9, S1PR5, SAMD3, SARAF, SAT1, SCPEP1, SDCBP, SEC11A, SERPINA1, SERPINB1, SGK1, SH2D1A, SKAP2, SLC11A1, SLC38A1, SLC7A7, SNAP23, SNX10, SNX2, SNX3, SOD2, SPI1, SPINT2, SPON2, SRRT, SRSF7, STX11, STX7, STXBP2, SUPT4H1, SYK, SYNE2, SYNGR2, TAGLN2, TALDO1, TBXAS1, TC2N, TCF7, TENT5C, TERF2IP, TGFBI, THEMIS, THEMIS2, TIGIT, TIMP1, TKT, TLN1, TMEM176B, TNFAIP2, TNFAIP3, TNFRSF1B, TNFSF13B, TPI1, TPM4, TSC22D3, TSPO, TSPYL2, TTC38, TUBA1B, TYMP, TYROBP, UCP2, USP36, VAMP8, VASP, VCAN, VCL, VIM, VSIR, WARS1, ZEB2, ZFP36L1, ZFP36L2, ZNF331, ZNF385A, ZYX

Column: mmc5.xlsx-12-gene
Caption: Supplementary data 5Datasets of 47 major cell types identified
Genes (292): ACTN1, AIF1, AKNA, ALDH2, ALDOA, ALOX5AP, ANKRD12, ANXA2, ANXA5, AP1S2, APLP2, ARGLU1, ARPC1B, ARPC3, ASAH1, ATF7IP, ATM, ATP6V0B, ATP6V0C, ATP8A1, BCL2A1, BCLAF1, BID, BLVRB, C19orf38, C1orf162, C5AR1, CALHM6, CAPG, CARD16, CASP8, CBLB, CCL3, CCL5, CCNH, CCSER2, CD14, CD2, CD302, CD36, CD3E, CD3G, CD5, CD6, CD68, CD74, CD83, CD8A, CD8B, CDK17, CDKN1A, CEBPD, CEMIP2, CENPC, CEP78, CFD, CFP, CHD8, CIMAP1B, CLEC12A, CLEC2D, CLEC7A, CLIC1, CLK1, CNPY3, COTL1, CPPED1, CPVL, CSF3R, CST3, CSTA, CTSA, CTSB, CTSH, CTSS, CYBB, CYTH1, DDHD1, DDX24, DDX5, DDX6, DNAJB1, DUSP1, DUSP6, EML4, EPB41, EPS15, EZR, FCER1G, FCGR3A, FCGRT, FCN1, FERMT3, FGFBP2, FGL2, FKBP1A, FOS, FOXJ3, FPR1, FTH1, FTL, GABARAP, GAPDH, GBP5, GCA, GCC2, GK5, GLRX, GLUL, GNAI2, GNG5, GPX4, GRINA, GRN, GSTO1, GSTP1, GZMH, H1-4, H2AC19, H2AC6, H3-3A, HCK, HLA-DMA, HLA-DPA1, HLA-DQA1, HLA-DQB1, HLA-DRA, HLA-DRB1, HLA-DRB5, HSBP1, HSPA1B, ID2, IER2, IER3, IFI30, IFITM2, IFITM3, IFNGR2, IGFBP7, IGSF6, IK, IKZF3, IL32, ITGA4, ITGB1, ITK, JAML, KLF12, KLF3, LBH, LGALS1, LGALS2, LGALS3, LGALS9, LILRA5, LILRB2, LIMS1, LST1, LUC7L2, LY86, LYN, LYZ, MACF1, MAFB, MAML2, MAP4K1, MBNL1, MNDA, MPEG1, MPP1, MS4A6A, MS4A7, MT-ND5, MYOM2, NAMPT, NCF1, NCF2, NCOA4, NFATC2, NFKBIA, NINJ1, NKG7, NPC2, NR4A1, NRGN, NSF, OAZ1, OGA, OGT, P2RY8, PARP8, PATL2, PCM1, PGD, PGLS, PHF3, PIK3R1, PILRA, PKM, PLAUR, PLBD1, POU2F2, PPBP, PPP2R5C, PRDM1, PRELID1, PRKCQ, PRP4K, PRRC2A, PSAP, PTPRC, PYCARD, RAB31, RABGAP1L, RASA2, RBL2, RBM33, RESF1, RGS10, RGS2, RHOC, RNASEK, RNF125, RNF130, RNF19A, RNF213, RNH1, RORA, RSRP1, S100A11, S100A12, S100A6, S100A8, S100A9, SAMD3, SAMSN1, SAT1, SERPINA1, SERPINB1, SF1, SF3B1, SGK1, SH2D1A, SKAP1, SLC11A1, SLC25A5, SLC7A7, SMCHD1, SOD2, SPI1, SPOCK2, SPTAN1, SRGN, STAT4, STK38, STX11, STXBP2, SYNGR2, SYTL3, TALDO1, TC2N, TGFBI, THEMIS, THEMIS2, TIMP1, TKT, TMEM176B, TNFAIP2, TNFSF13B, TPI1, TPM4, TSPO, TSPYL2, TUBA1A, TUBA1B, TUBA4A, TYMP, TYROBP, UTRN, VASP, VCAN, VIM, VPS13C, VSIR, WARS1, ZBTB38, ZEB2, ZFP36, ZFP36L1, ZNF292, ZNF638, ZNF800

Column: mmc5.xlsx-13-gene
Caption: Supplementary data 5Datasets of 47 major cell types identified
Genes (1184): AAK1, ABCA1, ABLIM1, ACAP1, ACSL1, ACTB, ADA2, ADAM15, ADAP2, ADD3, ADGRE2, ADGRG1, ADISSP, AGPAT2, AGTRAP, AHNAK, AHR, AIF1, AKR1A1, ALDH1A1, ALDH2, ALDH3B1, ALDOA, ALOX5, ALOX5AP, AMPD2, ANAPC11, ANKRD12, ANPEP, ANXA1, ANXA2, ANXA2R, ANXA5, ANXA6, AOAH, AP1S2, AP2S1, APLP2, APMAP, APOBEC3A, APOBEC3G, AQP3, ARAP1, ARAP2, ARF5, ARGLU1, ARHGAP15, ARHGAP25, ARHGDIB, ARHGEF1, ARHGEF3, ARID4B, ARID5B, ARL4A, ARL4C, ARPC1B, ARPC3, ARPC5L, ARRB2, ASAH1, ASGR1, ASGR2, ATF3, ATF4, ATF5, ATF7IP, ATF7IP2, ATG16L2, ATG3, ATM, ATOX1, ATP2A3, ATP2B1, ATP2B4, ATP5F1C, ATP5F1E, ATP5MC2, ATP5MC3, ATP5MF, ATP5MJ, ATP5PB, ATP5PD, ATP6AP2, ATP6V0B, ATP6V0C, ATP6V0D1, ATP6V0E2, ATP6V1B2, ATP6V1F, ATP8A1, B2M, BACH1, BACH2, BCAS2, BCKDK, BCL11B, BCL2A1, BCL3, BHLHE40, BID, BIN1, BIN2, BLVRA, BLVRB, BNIP3L, BPTF, BRI3, BRK1, BST1, BST2, BTG1, BTN3A1, BTN3A2, BUB3, C11orf58, C12orf57, C12orf75, C19orf38, C1orf162, C1orf21, C5AR1, C9orf72, CALCOCO2, CALHM6, CALM1, CALM2, CALM3, CAMK1, CAMK4, CAND1, CANX, CAPG, CAPNS1, CAPZA2, CARD16, CARD19, CARS2, CASP1, CBLB, CCDC88A, CCDC88C, CCDC91, CCL3, CCL3L1, CCL4L2, CCL5, CCND2, CCND3, CCNH, CCNL1, CCNY, CCR1, CCR7, CCSER2, CD14, CD163, CD1D, CD2, CD247, CD27, CD28, CD300C, CD300E, CD300LB, CD300LF, CD302, CD320, CD33, CD36, CD3D, CD3E, CD3G, CD4, CD44, CD47, CD5, CD52, CD6, CD63, CD68, CD69, CD7, CD74, CD79B, CD83, CD86, CD8A, CD8B, CD93, CD96, CDA, CDC25B, CDC42EP3, CDC42SE2, CDK17, CDKN1A, CDKN1B, CEBPB, CEBPD, CELF2, CEMIP2, CEP78, CFD, CFP, CHCHD10, CHD2, CHMP2A, CHMP4B, CHP1, CHST12, CHST15, CIAO2A, CIMAP1B, CIRBP, CKAP4, CKLF, CLEC12A, CLEC2D, CLEC4A, CLEC4E, CLEC7A, CLIC1, CLIC3, CLTA, CMC1, CMTM7, CNIH1, CNOT6L, CNPY3, CNST, COMMD9, COMT, COTL1, COX5A, COX5B, COX6B1, COX7B, COX8A, COXFA4L3, CPPED1, CPVL, CREB5, CREG1, CREM, CRIP1, CRTAP, CRY1, CSF1R, CSF2RA, CSF3R, CSRNP1, CST3, CST7, CSTA, CSTB, CTNNA1, CTNNB1, CTSB, CTSD, CTSH, CTSS, CTSW, CTSZ, CXCL16, CXCR4, CYBA, CYBB, CYC1, CYFIP2, CYP27A1, CYRIA, CYTH1, DAPK1, DCK, DDIT3, DDX21, DDX24, DDX5, DDX50, DDX6, DEF6, DENND10, DENND1A, DENND2D, DENND3, DGKA, DHRS4, DIP2A, DMXL2, DNAJB1, DOCK10, DOK3, DPYSL2, DSTN, DUSP1, DUSP2, DUSP3, DUSP6, EEF1A1, EEF1B2, EEF1D, EEF1G, EIF4A1, EIF4A2, EIF4E2, EIF4EBP1, ELF1, ELOB, EMILIN2, EML4, EMP3, ENO1, ENTPD1, ENY2, EPB41, EPC1, ERCC5, ESYT1, ETS1, ETS2, ETV6, EVI2A, EVI2B, EVL, F13A1, FAM107B, FBP1, FCAR, FCER1G, FCGR1A, FCGR2A, FCGR3A, FCGRT, FCMR, FCN1, FCRL6, FES, FGFBP2, FGL2, FGR, FKBP11, FKBP1A, FLT3LG, FMNL1, FOS, FOSB, FOXP1, FPR1, FTH1, FTL, FUCA2, FUOM, FYN, G0S2, GAA, GAB2, GABARAP, GADD45B, GAPDH, GAS7, GASK1B, GATA3, GBP5, GCA, GCC2, GDI2, GIMAP4, GIMAP7, GK, GK5, GLIPR1, GLIPR2, GLRX, GLUL, GNA15, GNAI2, GNAQ, GNB2, GNB4, GNG10, GNG2, GNG5, GNLY, GNS, GOLGA4, GPBAR1, GPCPD1, GPR174, GPR35, GPRIN3, GPX4, GRAP2, GRB2, GRINA, GRK2, GRN, GSTO1, GSTP1, GTF3C1, GYPC, GZMA, GZMB, GZMH, GZMK, GZMM, H1-4, H2AC19, H3-3A, H4C3, HADHA, HAVCR2, HBEGF, HCK, HDAC9, HEBP1, HES1, HEXB, HIF1A, HIGD2A, HINT1, HK3, HLA-A, HLA-C, HLA-DMA, HLA-DMB, HLA-DPA1, HLA-DPB1, HLA-DQA1, HLA-DQB1, HLA-DRA, HLA-DRB1, HLA-DRB5, HLA-E, HM13, HMGN1, HMOX1, HMOX2, HNMT, HNRNPA0, HNRNPA1, HNRNPA2B1, HNRNPDL, HOPX, HPSE, HRH2, HSBP1, HSD17B11, HSPA8, HSPB1, ICAM1, ID1, ID2, IER3, IER5, IFI30, IFI44L, IFI6, IFITM1, IFITM2, IFITM3, IFNGR1, IFNGR2, IGSF6, IKZF1, IKZF3, IL13RA1, IL16, IL17RA, IL1B, IL1RN, IL2RB, IL2RG, IL32, IL7R, IMPDH1, INPP4B, INSIG1, IQGAP1, IRAK3, IRF2BP2, IRF5, IRF8, ISG20, ITGAL, ITGAX, ITGB1, ITGB2, ITGB7, ITK, ITM2A, ITM2B, JAK1, JAK3, JAML, JUN, JUNB, JUND, KCNA3, KCNE3, KCTD12, KDELR1, KDM6B, KIAA0930, KIF2A, KLF10, KLF12, KLF4, KLF6, KLHDC2, KLRB1, KLRC3, KLRD1, KLRF1, KLRG1, KMT2E, KRR1, KYNU, LACTB, LAIR2, LAMP2, LAMTOR1, LAMTOR2, LAMTOR4, LAP3, LAPTM4A, LAPTM5, LAT, LAT2, LBH, LCK, LDHB, LDLRAP1, LEF1, LEPROTL1, LGALS1, LGALS2, LGALS3, LGALS9, LILRA1, LILRA2, LILRA5, LILRA6, LILRB1, LILRB2, LILRB3, LILRB4, LIME1, LIMS1, LIPA, LITAF, LRBA, LRMDA, LRP1, LRRC25, LRRFIP1, LRRK2, LSM14A, LST1, LTA4H, LTAP1, LTB, LTBR, LY86, LY9, LY96, LYAR, LYN, LYST, LYZ, MACF1, MACROH2A1, MAFB, MAGED2, MAL, MAN2B1, MAP3K3, MAP4K1, MAPKAPK3, MAPRE2, MARCHF1, MARCKS, MARCKSL1, MARCO, MAT2B, MATK, MBNL1, MBOAT7, MBP, MCL1, MCTP1, MCTP2, MED10, MEF2C, MEGF9, METRNL, METTL9, MGAT1, MGAT4A, MGST1, MGST2, MICOS10, MID1IP1, MIDN, MIF, MLLT3, MLLT6, MNDA, MPEG1, MPHOSPH8, MRFAP1L1, MS4A6A, MS4A7, MSRB1, MT-ATP8, MT-CYB, MT-ND4L, MT-ND5, MT2A, MTERF4, MTFP1, MTMR11, MXD1, MYADM, MYD88, MYH9, MYL12A, MYO1F, MYOM2, N4BP2L2, NAAA, NADK, NAE1, NAGA, NAGK, NAIP, NAMPT, NANS, NAP1L4, NAPRT, NBPF14, NBPF26, NCF1, NCF2, NCF4, NCOR1, NCOR2, NCR3, NDFIP1, NDUFA5, NDUFB1, NDUFB5, NELL2, NFAM1, NFATC2, NFATC3, NFKBIA, NFKBID, NFKBIZ, NHERF1, NICOL1, NINJ1, NKG7, NLRC3, NLRP3, NME2, NOP10, NOP53, NOP58, NOSIP, NOTCH2, NPC2, NPM1, NQO2, NR3C1, NR4A1, NRG1, NRGN, NRROS, NUCB2, NUCKS1, NUCLEOLIN, NUDT16, NUP214, NXT1, OAZ1, OAZ2, OCIAD2, ODF2L, OFD1, OGA, OGFRL1, OPTN, ORMDL3, OSCAR, OSM, OXA1L, OXNAD1, P2RY8, PAK1, PARP1, PARP8, PARVG, PAXX, PBXIP1, PCBP1, PCED1B, PCM1, PCSK7, PDCD4, PDE3B, PDE4D, PEA15, PEBP1, PECAM1, PFDN5, PFKFB3, PGAM1, PGD, PGK1, PGLS, PGRMC1, PHACTR1, PHF1, PHF3, PHLDA2, PICALM, PID1, PIK3IP1, PIK3R1, PILRA, PIM2, PIM3, PITPNC1, PKM, PLA2G7, PLAAT4, PLAUR, PLBD1, PLCG1, PLD3, PLEC, PLEK, PLEKHA1, PLEKHO1, PLEKHO2, PLIN2, PLIN3, PLK3, PLP2, PLPPR2, PLSCR1, PLXDC2, PLXNB2, PNISR, POLE4, POLR2L, POU2F2, PPBP, PPDPF, PPIF, PPM1K, PPP1R12A, PPP1R15A, PPP1R9B, PPP2R5C, PPP3CC, PPT1, PRAM1, PRCP, PRDX1, PRDX2, PRDX3, PRELID1, PRF1, PRKACA, PRKACB, PRKCD, PRKCH, PRKCQ, PRMT2, PRMT2IP, PRPS1, PRRC2C, PRSS23, PSAP, PSIP1, PSMA4, PSMA6, PSMA7, PSMB10, PSMB3, PSME2, PTAFR, PTGER4, PTGS1, PTGS2, PTPN22, PTPN4, PTPN6, PTPRC, PTPRCAP, PTPRE, PYCARD, PYGL, PYHIN1, QKI, QPCT, RAB11FIP1, RAB20, RAB24, RAB29, RAB31, RAB32, RAB34, RAB37, RAB3D, RAB5C, RAB5IF, RABGAP1L, RAC1, RAC2, RAD21, RALGAPA1, RARA, RASA2, RASA3, RASA4, RASAL3, RASGEF1B, RASGRP1, RASGRP4, RASSF1, RASSF2, RASSF4, RBL2, RBM47, RBP7, RBPJ, RCAN3, RCN2, RCSD1, REEP5, RELT, RENBP, RESF1, RETN, RFTN1, RGCC, RGS18, RGS19, RGS2, RHOA, RHOB, RHOC, RHOF, RHOG, RHOH, RHOQ, RILPL2, RIPOR2, RNASE2, RNASE6, RNASEK, RNASET2, RNF11, RNF125, RNF130, RNF144B, RNF149, RNF19A, RNF19B, RNH1, RNPEP, ROGDI, RORA, RPL10, RPL10A, RPL12, RPL13, RPL13A, RPL14, RPL17, RPL18, RPL18A, RPL19, RPL21, RPL23A, RPL27A, RPL3, RPL30, RPL32, RPL34, RPL35, RPL36, RPL38, RPL39, RPL5, RPL9, RPLP0, RPLP2, RPS12, RPS14, RPS15, RPS15A, RPS16, RPS18, RPS19, RPS20, RPS21, RPS23, RPS25, RPS26, RPS27, RPS27A, RPS28, RPS29, RPS3, RPS3A, RPS4X, RPS5, RPS6, RPS7, RPS8, RPSA, RSBN1, RSRP1, RSU1, RTN3, RTN4, RXRA, S100A10, S100A11, S100A12, S100A4, S100A6, S100A8, S100A9, S1PR1, S1PR5, SAMD3, SAMHD1, SARAF, SAT1, SAT2, SATB1, SCIMP, SCML4, SCPEP1, SDCBP, SEC11A, SELL, SELPLG, SEMA4A, SEPTIN1, SEPTIN6, SEPTIN7, SEPTIN9, SERF2, SERP1, SERPINA1, SERPINB1, SERPINB6, SF1, SFI1, SFXN1, SGK1, SH2B3, SH2D1A, SH2D2A, SH3BGRL, SH3BGRL3, SH3BP2, SH3YL1, SHISA5, SHTN1, SIRPA, SIRPB1, SKAP1, SLA2, SLC11A1, SLC15A3, SLC16A3, SLC25A38, SLC25A5, SLC25A6, SLC31A2, SLC37A2, SLC38A1, SLC43A2, SLC44A2, SLC7A7, SLC8A1, SLFN5, SLIRP, SMCHD1, SMCO4, SNAI1, SNRPD2, SNRPN, SNX10, SNX2, SOCS3, SOD1, SOD2, SP140, SPG21, SPI1, SPN, SPOCK2, SPON2, SPTAN1, SPTBN1, SPTLC2, SQOR, SQSTM1, SRA1, SRGN, SRSF10, SRSF11, SRSF7, SRSF8, SSR3, STAB1, STAC3, STAT4, STK17A, STK38, STK4, STMN1, STOM, STX10, STX11, STXBP2, SULF2, SULT1A1, SUN2, SUPT4H1, SVIP, SYK, SYNE1, SYNE2, SYNGR2, SYNRG, SYTL1, SYTL3, TAF15, TAF7, TALDO1, TBC1D10C, TBCC, TBXAS1, TC2N, TCF7, TCIRG1, TECR, TENT5C, TERF2IP, TESC, TESPA1, TET2, TFDP2, TFEC, TGFBI, TGFBR3, THBS1, THEM4, THEMIS, THEMIS2, TIMP1, TIMP2, TKT, TLE3, TLE5, TLR2, TLR4, TMBIM4, TMC6, TMC8, TMEM109, TMEM14C, TMEM167A, TMEM170B, TMEM176A, TMEM176B, TMEM179B, TMEM205, TMEM219, TMSB10, TNF, TNFAIP2, TNFAIP3, TNFAIP8, TNFRSF1B, TNFSF10, TNFSF13, TNFSF13B, TNIK, TNRC6B, TNRC6C, TOB1, TOM1, TOMM7, TPD52, TPI1, TPP1, TPR, TRABD2A, TRAF3IP3, TRAPPC5, TRAT1, TREM1, TRIB1, TRMT1, TSC22D3, TSEN34, TSEN54, TSPAN4, TSPO, TSPYL2, TSR2, TSTD1, TTC38, TTYH3, TUBA1A, TUBA4A, TUT4, TXK, TXNDC17, TXNIP, TYMP, TYROBP, UBB, UBE2D1, UBE2E2, UBE2L6, UBE2R2, UBXN11, UQCRC1, UQCRQ, USP11, UTRN, VAMP2, VAMP3, VAMP8, VASP, VCAN, VCL, VEGFA, VIM, VMA21, VMP1, VSIR, WARS1, WDR1, WDR83OS, WIPF1, YBX1, YBX3, YWHAE, YWHAZ, ZAP70, ZBP1, ZBTB20, ZBTB25, ZBTB38, ZC3HAV1, ZDHHC1, ZDHHC7, ZEB2, ZFAND5, ZFHX3, ZFP36, ZFP36L1, ZFP36L2, ZMIZ1, ZNF106, ZNF107, ZNF22, ZNF331, ZNF385A, ZNF467, ZNF493, ZRANB2, ZYX

Column: mmc5.xlsx-14-gene
Caption: Supplementary data 5Datasets of 47 major cell types identified
Genes (1110): AAK1, ABCA1, ABCB4, ABCG1, ABHD17A, ABI3, ABRACL, ACSM3, ACTB, ACTG1, ACTN1, ACTN4, ADAM19, ADAM28, ADAM8, ADGRE5, ADGRG1, ADIPOR1, ADK, AFF1, AFF3, AFF4, AGPAT5, AGTPBP1, AGTRAP, AHNAK, AIDA, AIF1, AKNA, ALDH2, ALDOA, ALOX5, ANAPC11, ANAPC16, ANKAR, ANKRD44, ANXA1, ANXA2, ANXA5, AOAH, AP1B1, AP1S2, AP2S1, APMAP, APOL6, APPL1, AQP3, ARF1, ARF5, ARHGAP17, ARHGAP24, ARHGDIA, ARID5B, ARL4C, ARL6IP5, ARPC1B, ARPC2, ARPC5, ARPC5L, ARRB2, ASAH1, ATF7IP, ATG2A, ATP10D, ATP1A1, ATP1B3, ATP2B1, ATP2B4, ATP5F1E, ATP5IF1, ATP5MC3, ATP5MF, ATP5MG, ATP5MJ, ATP5MK, ATP5PD, ATP6AP2, ATP6V0B, ATP6V0C, ATP6V0D1, ATP6V0E1, ATXN1, B2M, BACH2, BANK1, BBLN, BCAS4, BCL10, BCL11A, BCL11B, BCL2A1, BCL7A, BEND5, BHLHE40, BID, BIN2, BIRC3, BLCAP, BLK, BLNK, BLOC1S2, BLVRA, BLVRB, BSG, BST2, BTG1, BTK, BTLA, BTN3A1, BTN3A2, C11orf24, C12orf42, C12orf57, C12orf75, C19orf38, C1orf21, C5AR1, C9orf78, CALHM6, CALM1, CALM2, CALM3, CAMK1D, CAMK2D, CAMK4, CANX, CAP1, CAPN2, CAPNS1, CAPZB, CARD16, CARD19, CASP1, CASP8, CAST, CCDC191, CCDC32, CCDC50, CCDC85B, CCDC88C, CCL3, CCL4, CCL5, CCND2, CCND3, CCNH, CCR7, CCSER2, CD14, CD151, CD19, CD2, CD200, CD22, CD24, CD244, CD247, CD27, CD28, CD300A, CD302, CD36, CD37, CD3D, CD3E, CD3G, CD4, CD40, CD44, CD5, CD52, CD55, CD58, CD6, CD63, CD68, CD7, CD72, CD74, CD79A, CD79B, CD82, CD83, CD8A, CD8B, CD96, CD99, CDC25B, CDC42EP3, CDC42SE2, CDCA7L, CDKN1A, CEBPB, CEBPD, CEP78, CEPT1, CFD, CFL1, CFLAR, CFP, CHD7, CHD9, CHMP2A, CHMP7, CHST12, CIAO2A, CIITA, CIMAP1B, CIRBP, CISD3, CITED2, CKLF, CLASRP, CLEC12A, CLEC17A, CLEC2B, CLEC2D, CLEC7A, CLIC1, CLIC3, CLIC4, CLMB, CMC1, CMTM3, CNR2, CNTNAP2, COBLL1, COL19A1, COMT, COPS9, CORO1B, COTL1, COX5A, COX5B, COX6A1, COX6B1, COX6C, COX7B, COX8A, COXFA4, CPNE5, CPPED1, CPVL, CR2, CREG1, CREM, CRIP1, CRTAP, CSF3R, CSNK1G3, CST3, CST7, CSTA, CSTB, CTSA, CTSB, CTSC, CTSD, CTSS, CTSW, CUTA, CX3CR1, CXCR4, CXCR5, CXXC5, CYB561A3, CYRIB, DAD1, DAPP1, DBNDD1, DCK, DDIT4, DEF8, DENND10, DENND2D, DERL3, DGKD, DGKZ, DHRS7, DIAPH1, DIP2A, DMXL1, DNAJB1, DNAJB6, DNAJC1, DNAJC10, DNMT1, DOK2, DOP1B, DPYD, DRAM2, DSTN, DUSP1, DUSP2, DUSP6, DYNC1H1, DYNLL1, DYNLT1, EAF2, EBF1, EEF1G, EEF2, EFHD2, EIF1AY, EIF1B, EIF2AK3, EIF3A, EIF4A1, ELOB, ELOVL5, EMB, EMP3, ENO1, ERGIC1, ERN1, ETHE1, ETS1, EVI2A, EZR, FAABTP, FADS3, FAM107B, FAM111B, FAM177A1, FAM3C, FAU, FCER1G, FCER2, FCGR2B, FCGR3A, FCGRT, FCHSD2, FCMR, FCN1, FCRL1, FCRL2, FCRL3, FCRL5, FCRL6, FCRLA, FERMT3, FGD2, FGFBP2, FGL2, FGR, FKBP11, FKBP1A, FKBP5, FKBP8, FLNA, FLOT1, FLT3LG, FMNL1, FOS, FOSL2, FOXP1, FPR1, FTH1, FTL, FYB1, FYN, GABARAP, GABARAPL1, GADD45B, GAPDH, GAPT, GATA3, GBP2, GBP5, GGA2, GIMAP1, GIMAP2, GIMAP4, GIMAP6, GIMAP7, GK5, GLIPR2, GLO1, GLRX, GLUL, GMFG, GNAI2, GNAQ, GNB2, GNB4, GNG2, GNG5, GNG7, GNLY, GNPTAB, GOLGA7, GPR18, GPRIN3, GPX4, GRAP2, GRB2, GRN, GSAP, GSTK1, GSTO1, GSTP1, GUCD1, GUK1, GYG1, GZMA, GZMB, GZMH, GZMK, GZMM, H1-4, H2AC6, H2AJ, H2AZ1, H2AZ2, HACD4, HCST, HDAC9, HERPUD1, HEXB, HHEX, HIF1A, HIGD2A, HIP1R, HLA-A, HLA-B, HLA-C, HLA-DMA, HLA-DMB, HLA-DOA, HLA-DOB, HLA-DPA1, HLA-DPB1, HLA-DQA1, HLA-DQB1, HLA-DRA, HLA-DRB1, HLA-DRB5, HLA-E, HLA-F, HM13, HMGN1, HMOX2, HOPX, HSH2D, HSP90AA1, HSP90B1, HSPA1A, HSPA4, HSPA5, HSPA8, HVCN1, ID2, IDH2, IDS, IER2, IER3, IFI30, IFI6, IFITM1, IFITM2, IFITM3, IFNAR1, IFNGR2, IFT57, IGF2R, IGFBP7, IGLL5, IGSF6, IKZF3, IL10RA, IL12RB1, IL17RA, IL2RB, IL32, IL4R, IL6ST, IL7R, ILK, INPP4B, IQGAP2, IRF8, ISG15, ISG20, ITGAL, ITGAM, ITGAX, ITGB1, ITGB2, ITGB7, ITK, ITM2A, ITM2B, ITPR1, ITSN2, IVNS1ABP, JAML, JPT1, JUN, JUNB, JUP, KCNAB2, KHDRBS2, KIAA0040, KIF2A, KLF10, KLF2, KLHL14, KLRB1, KLRC3, KLRD1, KLRF1, KLRG1, KMO, LAIR1, LAIR2, LAMTOR4, LAMTOR5, LAPTM5, LAT, LAT2, LCK, LCN8, LCP1, LCP2, LDHA, LDHB, LDLRAP1, LEF1, LEPROT, LEPROTL1, LGALS1, LGALS2, LGALS3, LHPP, LILRA5, LILRB2, LIMD2, LIME1, LIMS1, LITAF, LMAN2, LMBRD1, LSM10, LSM7, LSP1, LST1, LTA4H, LTB, LY6E, LY86, LYAR, LYZ, M6PR, MACROD2, MAFB, MAL, MANBA, MAP7D1, MAPKAPK3, MARCHF1, MARCHF3, MARCKSL1, MARF1, MATK, MAX, MBD4, MBNL2, MBP, MCL1, MDM4, MED15, MEF2A, MEF2C, METRNL, METTL9, MFSD1, MGAT1, MGAT4A, MGST3, MICAL3, MICOS10, MIDN, MIS18BP1, MNDA, MPP1, MRPL10, MS4A1, MS4A6A, MS4A7, MSN, MT-ATP6, MT-ND3, MT-ND4L, MT1X, MT2A, MTFP1, MTHFD2, MTSS1, MVP, MXD1, MYADM, MYC, MYDGF, MYH9, MYL12A, MYL12B, MYL6, MYO1F, MYO1G, MYOM2, MZB1, NAAA, NAMPT, NAPA, NCF1, NCF2, NCF4, NCOA3, NCOA4, NCOA7, NCOR2, NDFIP1, NDUFA1, NDUFA12, NDUFA6, NDUFB1, NDUFB2, NDUFB7, NDUFB9, NDUFS5, NDUFS6, NEIL1, NELL2, NFATC2, NFKBIA, NFKBID, NFKBIZ, NHERF1, NIBAN1, NIBAN3, NICOL1, NINJ1, NKG7, NLRC5, NOP10, NOP53, NOSIP, NR4A1, NR4A2, NRGN, NSD3, NT5C, NT5E, NUAK2, NUCB1, NUCB2, NUP88, OPTN, ORAI2, OST4, OTULINL, OXNAD1, P2RX5, P2RY10, P4HB, PAG1, PALM2AKAP2, PARK7, PARP1, PARP15, PARP8, PAX5, PAXX, PCBP1, PCDH9, PCED1B, PDE3B, PDE4B, PDIA3, PDLIM1, PECAM1, PELI1, PER1, PFN1, PGAM1, PGD, PGK1, PGRMC1, PHACTR1, PIK3R1, PIK3R5, PILRA, PIM2, PIP4P1, PIP5K1B, PITPNC1, PKIG, PKM, PLAAT3, PLAAT4, PLAUR, PLBD1, PLCG2, PLD4, PLEK, PLEKHA2, PLEKHF2, PLEKHG1, PLK3, PLPP5, PNISR, PNOC, POLD4, POLR2L, POU2AF1, POU2F2, PPBP, PPIB, PPIF, PPM1K, PPP1R14A, PPP1R15A, PPP1R18, PPP2R5C, PPT1, PRDM1, PRDM2, PRDX2, PRDX3, PRDX6, PRELID1, PREX1, PRF1, PRKCB, PRKCE, PRKCH, PRKCQ, PRMT2, PRMT2IP, PRSS23, PSAP, PSMA5, PSMA6, PSMA7, PSMB10, PSMB3, PSMB9, PSME1, PSME2, PSTPIP1, PTGER2, PTGER4, PTGES3, PTMA, PTP4A2, PTPN18, PTPN4, PTPN6, PTPN7, PTPRC, PTPRCAP, PTPRE, PTPRK, PWP1, PXK, PXN, PYCARD, PYHIN1, QRSL1, RAB1B, RAB27A, RAB30, RAB31, RAB5IF, RABEP1, RABEP2, RAC1, RACK1, RALGPS2, RAP1A, RAP1B, RAP1GAP2, RAP2B, RASA3, RASGRP3, RASSF4, RASSF5, RB1, RBL2, RBM6, RBMS1, RCAN3, RCSD1, REL, REX1BD, RFX5, RGCC, RGS1, RGS10, RGS2, RHOA, RHOC, RHOF, RHOG, RHOH, RIC3, RILPL2, RIPOR1, RIPOR2, RNASE6, RNF11, RNF125, RNF130, RNF141, RNF149, RNF166, RNF213, RNF41, RNH1, RORA, RP9, RPL10A, RPL12, RPL13, RPL13A, RPL15, RPL18, RPL18A, RPL22L1, RPL23, RPL23A, RPL29, RPL35, RPL36AL, RPL37, RPL37A, RPL8, RPLP0, RPN1, RPS11, RPS18, RPS19, RPS20, RPS23, RPS27, RPS5, RPS6KA1, RPS8, RPS9, RPSA, RRAS2, RRM2B, RSU1, RTN3, RTN4, RUBCNL, RUNX3, S100A10, S100A11, S100A12, S100A4, S100A6, S100A8, S100A9, S1PR5, SAMD3, SAMHD1, SAMSN1, SAT1, SCP2, SCPEP1, SDCBP, SDF2L1, SEC11A, SEC61B, SEC61G, SEC62, SECISBP2L, SEL1L3, SELENOF, SELENOH, SELENOK, SELENOS, SELENOW, SELL, SELPLG, SEM1, SEMA4B, SEMA4D, SERF2, SERINC5, SERPINA1, SERPINB1, SERPINB6, SERTAD1, SESTD1, SF1, SFXN1, SGK1, SGSM3, SH2D1A, SH2D2A, SH3BGRL3, SH3BP1, SH3BP5, SH3KBP1, SHMT2, SIGIRR, SINHCAF, SIPA1L1, SIPA1L3, SKAP1, SLA, SLA2, SLC11A1, SLC20A1, SLC2A1, SLC2A3, SLC3A2, SLC50A1, SLC66A3, SLC7A7, SLC9A7, SLFN5, SMAP2, SMARCB1, SMC6, SMCHD1, SMIM14, SNX2, SNX22, SNX29, SNX3, SNX9, SOCS3, SOD1, SOD2, SORL1, SP100, SP110, SP140, SP140L, SPATA13, SPCS3, SPI1, SPIB, SPINT2, SPN, SPOCK2, SPON2, SQSTM1, SRGN, SSBP2, SSH2, SSR2, SSR4, ST6GAL1, STAP1, STAT1, STAT3, STAT4, STING1, STK10, STK17A, STK38, STOM, STRBP, STX11, STX7, STXBP2, SUB1, SULT1A1, SUN2, SUPT4H1, SWAP70, SYK, SYNE1, SYNE2, SYNGR1, SYNGR2, SYPL1, SYTL3, SYVN1, TAF1D, TAF7, TAGAP, TALDO1, TAP1, TBC1D22A, TBC1D5, TBXAS1, TC2N, TCF4, TCF7, TCIRG1, TCL1A, TCTN1, TECR, TESC, TGFB1, TGFBI, TGFBR3, THEM4, THEMIS, THEMIS2, THRAP3, TIFA, TIMP1, TKT, TLN1, TMA7, TMEM131L, TMEM154, TMEM156, TMEM176B, TMEM243, TMEM258, TMEM50A, TMEM59, TMSB4X, TMT1A, TNFAIP2, TNFAIP3, TNFRSF13C, TNFRSF1A, TNFRSF1B, TNFSF13B, TNIK, TOB1, TOM1, TP53INP1, TPD52, TPI1, TPM3, TPM4, TPST2, TRABD, TRAF5, TRAT1, TRIM38, TSC22D3, TSC22D4, TSEN54, TSPAN13, TSPAN14, TSPAN3, TSPAN32, TSPO, TSTD1, TTC38, TTC39C, TTN, TUBA1C, TUBA4A, TUBB, TUBB4B, TWF2, TXK, TXN, TXNIP, TYMP, TYROBP, UBC, UBE2E2, UBE2F, UBL5, UBXN11, UCP2, UPP1, UQCR10, UQCR11, UQCRB, UQCRQ, USP6NL, UVRAG, VAMP5, VAMP8, VASP, VCAN, VCL, VCPKMT, VDAC3, VIM, VMP1, VPREB3, VPS26B, VSIR, WARS1, WASHC4, WDFY4, WDR1, WDR83OS, WIPF1, WNK1, XBP1, YBX3, YWHAQ, ZAP70, ZBTB38, ZCCHC10, ZCCHC7, ZEB2, ZFP36, ZFP36L1, ZNF107, ZNF318, ZNF581, ZNF821, ZNF92, ZYX
